Paper: PMC5660750
Source: Rummagene, which extracts columns of genes from supplementary tables. Genes are given as human symbols even where the study used another organism, and not in the table's order.

Column: BMRI2017-1826496.nxml--Kinases
Caption: CDK2 as an example, the detailed information of these phosphorylation sites is listed in **Table 2**  Information of top 20 potential phosphorylation sites for CDK2 kinaseRBL2RBL1SRRM2MCM2ORC6POLR2AEZH2CD3EAPHIST1H1ARARALIN9ZBTB4
Genes (8): CDK2, CSNK2A1, FYN, GSK3B, PLK1, PRKACA, PRKCA, SRC

Column: BMRI2017-1826496.nxml--Protein_name
Genes (12): EZH2, H1-1, LIN9, MCM2, ORC6, POLR1G, POLR2A, RARA, RBL1, RBL2, SRRM2, ZBTB4
